Paper: PMC9493120
Gene lists read by software from the paper's tables and supplementary files (Rummagene). Names were converted to human gene symbols, whatever the organism studied; row order is not kept.

Column: Data_Sheet_1.xlsx-Table_S8-Unnamed_10
Caption: level of several candidate piRNAs and predicted target genes were shown (Supplementary Figure S1, **Supplementary Table S12**)  The raw data of qPCR verification for several piRNAs and predicted target genes in LP vs. FP  Click here for additional data file
Genes (1096): AADACL4 ABCB7 ABI3 ABO ACAP3 ACOX2 ACP5 ACSS1 ACTR1B ACVR2B ACYP2 ADAM10 ADAM12 ADAMTSL4 ADCY4 ADD3 ADHFE1 ADPRM ADTRP AFAP1L2 AFF3 AGMAT AGO1 AGO3 AGO4 AJAP1 ALG1 ALKAL2 ALKBH8 AMER3 AMFR AMPD3 ANAPC1 ANGPT4 ANGPTL1 ANGPTL2 ANGPTL7 ANK2 ANKRD10 ANKRD13A ANKRD60 ANKRD66 ANKS4B ANTXR2 AP1AR AP1G2 AP3S1 APELA APOBEC1 APOBEC4 AQP4 ARFGEF2 ARHGAP28 ARHGDIA ARHGEF12 ARHGEF15 ARHGEF33 ARHGEF38 ARL5B ARL6IP6 ARMC10 ARPC2 ARPP19 ARPP21 ARX ASAP1 ASH1L ASH2L ASIP ATCAY ATG12 ATG2B ATG4A ATOH8 ATP6AP1 ATP6V0E1 ATP8B1 ATXN1L B3GALT6 B3GNT5 B3GNT9 BABAM2 BACH2 BAG4 BANK1 BARHL2 BBS1 BCHE BDH2 BET1 BFSP1 BICRAL BIVM BLCAP BLMH BLOC1S2 BLZF1 BMP10 BMPR1B BORCS5 BPGM BPHL BPNT2 BPTF BRD10 BTBD7 BTNL9 BTRC BZW1 C1QL2 C5AR1 C5AR2 CAB39 CABLES2 CACNA1E CACNA2D4 CACNB4 CACUL1 CADPS2 CALB1 CALM1 CAP2 CATSPERG CBFA2T2 CBFA2T3 CBL CBLN1 CBLN3 CC2D1B CCDC106 CCDC122 CCDC148 CCDC27 CCDC34 CCDC38 CCDC60 CCDC78 CCDC83 CCDC91 CCDC93 CCN6 CCNA2 CCNB1IP1 CCNE1 CCNE2 CCNG1 CCNT2 CCP110 CCR7 CCSER2 CCT3 CD200 CD2AP CD86 CDC42SE2 CDC50B CDH13 CDH19 CDK7 CDKAL1 CDRT4 CEMIP CENPF CENPM CEP120 CEP85L CERS6 CFAP97 CFL2 CGNL1 CHAC2 CHAT CHD3 CHD9 CHM CHRM1 CHRNA6 CHRNA7 CIAO1 CIBAR1 CIBAR2 CILK1 CISD1 CKAP4 CLCC1 CLDN18 CLDND1 CLEC2L CLOCK CLPSL2 CLXN CNNM3 CNOT4 CNRIP1 COL12A1 COL4A1 COMMD6 COMMD7 COPS2 COTL1 CPEB3 CPEB4 CPSF6 CPSF7 CRACR2A CRAMP1 CREB3L2 CREB5 CREBZF CREG1 CROT CRTC1 CSTF3 CTNNA3 CUEDC1 CUL7 CX3CR1 CXCR2 CYFIP2 DAO DBT DCAF10 DCAF17 DCC DCP2 DCTN4 DCX DDAH1 DDHD2 DDX19A DDX31 DDX47 DENND2A DENND2D DGKH DHRS3 DHX37 DIAPH2 DMC1 DNAAF1 DNAAF2 DNAH3 DNAJB14 DNAJC3 DNHD1 DPY19L4 DR1 DRD3 DSG4 DYNC1I1 DYRK2 ECHDC3 EDA2R EDARADD EDN2 EEF1AKMT3 EGLN1 EIF1 EIF2AK4 EIF4H ELAC1 ELAPOR1 ELF5 ELK4 ELL2 ELOVL5 EMB EMC7 EME1 EMSY ENPP2 ENPP4 ENTPD1 EPCAM EPHA1 EPHA3 EPHA4 EPHA7 EPN2 ERMP1 ERP44 ESR1 EXD1 EXOC5 EXTL1 EYA3 F9 FAM162B FAM171B FAM199X FAM217B FAM219A FAM219B FAM32A FAM43A FASLG FAT3 FAXC FBLIM1 FBXO32 FBXO33 FBXO42 FBXW2 FCHO2 FCRLB FGB FGF7 FITM2 FKBP14 FOXA1 FOXE3 FOXN3 FOXP2 FRMD4A FRMD4B FRMPD2 FRRS1L FSCN1 FSTL4 FTO FUT9 FYCO1 FZD1 FZD4 GABBR1 GABRA1 GABRA2 GALNTL6 GALR1 GAREM2 GARIN4 GARIN6 GAS2L3 GAS7 GASK1B GATAD2A GCNT7 GDF5 GFOD1 GFPT1 GFRA1 GGA2 GHRH GIMD1 GIN1 GINS2 GJA5 GJC1 GLCE GLE1 GLG1 GLRA3 GLTP GNA13 GPBP1 GPCPD1 GPD2 GPR143 GPR17 GPR180 GPR19 GPRIN3 GPSM3 GPX6 GRAMD1C GREM1 GRIN2A GRIN3A GRPEL2 GSK3B GSR GTF2A1 GULP1 HCK HDX HECTD2 HERC3 HHIP HIPK2 HJV HMGCS2 HNRNPA3 HNRNPC HNRNPR HOMER1 HRK HSD11B2 HSD17B13 HSPA13 HSPA4 HTR1B HTRA1 IAPP ICOS ICOSLG IDE IDS IFI44 IFIT5 IFNAR1 IGFBP5 IGFBPL1 IGSF10 IKZF4 IL17RD IL1R1 IL36A IL36R IL6 INAFM2 INO80D INPP4A INPP5F INTS4 INTS6 INTU IP6K3 IPMK IPO11 IQCF2 IRS1 ISM1 ITGA4 ITGA9 ITGB6 ITGB8 ITGBL1 ITPKC ITPR2 IZUMO3 JAK1 JMY JOSD2 JPH3 KATNAL1 KCNAB2 KCNB1 KCNB2 KCNH7 KCNH8 KCNJ1 KCNJ15 KCNJ3 KCNJ5 KCNJ6 KCNK12 KCNMB1 KCTD12 KCTD6 KCTD7 KCTD8 KDM1B KDM7A KIAA1328 KIAA1958 KIFAP3 KITLG KLHDC1 KLHL14 KLHL15 KLHL24 KLHL26 KLHL27 KLHL8 KMO KMT2C KPNA6 KPNA7 KREMEN1 KRT1 KRT34 LAMB4 LAMC1 LANCL1 LARP4 LARP4B LCLAT1 LDLRAD4 LHFPL1 LHFPL6 LHX4 LHX9 LIFR LIPH LMNA LMOD3 LNP1 LNPEP LNX1 LOXL2 LPGAT1 LPP LRFN2 LRG1 LRIG1 LRP12 LRP8 LRRC19 LRRC28 LRRC72 LSM1 LSM11 LSM12 LYRM7 LZTS1 M6PR MACF1 MAN2A1 MAP1B MAP1S MAP3K13 MAP3K5 MAPK1IP1L MAU2 MBD1 MBD2 MBNL1 MBNL2 MC2R MC3R MCM9 MDM4 ME2 MECP2 MED24 MEF2A MEFV MEGF9 MEN1 MEPE METTL14 MFN1 MFSD6L MFSD8 MGAT4C MIB1 MIEF2 MIER3 MIGA1 MINDY2 MINK1 MIPOL1 MLANA MLPH MMAA MMAB MMP16 MMP17 MOGAT1 MRPL13 MRPL3 MRPL36 MRPL49 MRPS21 MRPS6 MRTFB MS4A1 MTCH2 MTDH MTM1 MTX2 MUC19 MUC20 MUC6 MYLK3 MYNN MYO1B MYO5C MYO9A MYOC MYOCD MYPN NAGPA NAP1L2 NAPEPLD NAV3 NBR1 NCAN NCAPG2 NCLN NDFIP1 NDRG4 NDST4 NDUFS1 NEBL NEDD4L NEFL NEGR1 NEMP1 NETO1 NFYA NHLRC3 NHS NHSL1 NIM1K NIPAL2 NKAIN3 NKTR NKX1-2 NMUR2 NOL8 NOL9 NOTO NOVA1 NPHS1 NR3C1 NR5A1 NRAS NRDC NRIP1 NRK NSUN4 NTF3 NTN4 NUCLEOLIN NUDCD1 NUDT11 NUDT21 NUDT6 NUP42 NUS1 NXPE3 OAT OBI1 OPA1 OPALIN OPN1SW ORC5 OSBPL11 OXR1 P2RX7 PA2G4 PABIR2 PAFAH1B1 PAG1 PAICS PAK1 PALM PAPOLG PARD3B PARD6G PARVB PAWR PBDC1 PCDH10 PCDH11X PCDH15 PCDH7 PCNA PCSK1 PCYT2 PDCD6 PDE7B PDGFRB PDK4 PDPN PDZD8 PELI1 PEX12 PGAP4 PGBD1 PGD PHACTR2 PHF19 PHLDA1 PHTF2 PHYHD1 PI15 PIGM PIGS PINK1 PIP4K2B PIP5K1C PIRT PKP2 PLA2G6 PLEKHA1 PLEKHF1 PLEKHG2 PLEKHG5 PLGRKT PLPP1 PLXNB2 PMFBP1 PNMA1 PNP PNPLA5 PNPLA8 POLG2 POLR1A POMP POU2AF3 POU2F1 POU4F1 PPARGC1B PPIC PPIL6 PPM1E PPP1R1B PPP2CB PRDM15 PREX2 PRICKLE2 PRKAG2 PRKDC PROX1 PRRC1 PRRC2C PRRG1 PRRG4 PRTFDC1 PTCHD1 PTGDR PTGFRN PTK6 PTPN2 PUM2 PYCR1 PYURF QKI QSER1 QTMAN R3HDM4 RAB2A RAB33B RAB42 RAB44 RAB6B RAD1 RAD21 RAF1 RAI14 RALGAPB RALGPS2 RANBP3L RAP1B RAPGEF4 RAPGEF5 RASGRP3 RASSF4 RASSF6 RASSF7 RASSF8 RBL1 RBM12B RBM15 RBM20 RBM24 RBM45 RBPJ RC3H1 RELB RER1 RETREG1 RFX3 RFX7 RGL1 RGS12 RGS16 RGS20 RGS7BP RHBDD1 RHBDL2 RHOBTB3 RHPN2 RICTOR RIGI RIMBP2 RIMKLB RIMS4 RIPOR2 RLIM RMDN3 RNF11 RNF113A RNF125 RNF13 RNF138 RNF150 RNF168 RO60 RP1 RPL38 RPP25L RPS19BP1 RPS6KA3 RPTN RRM2 RSF1 RSPRY1 RTF1 RTL6 RTL9 RUBCN RUFY3 RUNDC1 RYBP RYR2 SACK1D SALL3 SAMD7 SAR1B SASH1 SCAI SCD5 SCN11A SCN7A SDHC SDR42E1 SEC16A SEC22C SEC63 SEMA3D SEMA5A SEMA6C SENP2 SERBP1 SERTM1 SESN1 SESTD1 SETBP1 SFTPB SGK1 SGPL1 SGSM1 SHF SHOC2 SHOX2 SIDT2 SIK2 SIRPA SIX3 SIX4 SKAP2 SLC10A1 SLC10A2 SLC12A8 SLC14A1 SLC14A2 SLC16A10 SLC16A14 SLC23A2 SLC24A2 SLC25A12 SLC25A35 SLC25A36 SLC25A40 SLC28A2 SLC30A4 SLC35C1 SLC35D1 SLC35G1 SLC36A1 SLC36A4 SLC38A6 SLC39A10 SLC39A12 SLC44A1 SLC44A4 SLC4A5 SLC9A2 SLF1 SLF2 SLITRK6 SLK SLMAP SMAD2 SMAD5 SMAGP SMC2 SNAPC2 SNED1 SNRNP27 SNRPA SNTB2 SNX18 SNX2 SNX33 SORCS3 SORD SOX5 SP110 SP2 SP7 SPARCL1 SPIN4 SPOP SPPL2A SPRED2 SPRED3 SPRYD7 SPTLC3 SRA1 SRD5A2 SRGAP3 SS18L1 SSTR1 SSTR2 SSX2IP ST6GALNAC5 ST7L STAB2 STAG2 STAM STARD13 STAT4 STK33 STK36 STON2 STOX2 STPG1 STX17 STX3 SUB1 SUGP2 SYDE1 SYN3 SYNJ1 SYNPO2 SYT11 SYT13 SYT14 TACC2 TACR3 TAL2 TARS3 TASOR2 TAT TBC1D19 TBC1D30 TBCC TBPL1 TBX18 TBX5 TCAIM TCEA1 TCERG1 TCERG1L TCF20 TCF24 TCHHL1 TCP11L1 TDRD12 TEC TERF1 TEX101 TEX2 TEX261 TFCP2L1 TGIF1 TGM3 THAP2 THBS1 THOC2 THPO TIA1 TKT TLK1 TLNRD1 TM2D2 TM4SF19 TM4SF20 TMC1 TMCC2 TMED8 TMEM123 TMEM132B TMEM161B TMEM185B TMEM187 TMEM209 TMEM218 TMEM232 TMEM233 TMEM244 TMEM248 TMEM254 TMEM50B TMEM64 TNFAIP2 TNFRSF11B TNFRSF12A TNFRSF19 TNFSF9 TNIK TNKS TNN TOB2 TRIM21 TRIM25 TRIM32 TRIM42 TRIM45 TRIM71 TRIM9 TRMT1L TRPC4 TRPC5 TRPM2 TSHZ1 TSPAN18 TSPAN7 TSPEAR TSPYL4 TSPYL5 TSR2 TTBK2 TTC39B TTC39C TTN TUBE1 TUT7 TWIST1 TXLNA TXLNB UBA6 UBAC2 UBE2D3 UBE2L6 UBE2N UBE4A UBTF UPRT USB1 USP37 USP6NL VAMP3 VAT1L VCL VEZT VIL1 VPS36 VSX2 VWA5B1 WBP4 WDR37 WDR62 WDR72 WDR82 WIPF3 WNK3 WNT9A WSCD2 XK XPA XRN1 XTBD1 YARS2 YJU2 YOD1 YTHDF2 YTHDF3 YWHAB YWHAZ YY2 ZBTB10 ZBTB20 ZBTB34 ZC2HC1A ZC3HAV1L ZCCHC10 ZDHHC15 ZDHHC21 ZDHHC23 ZFC3H1 ZFP30 ZFP91 ZFYVE16 ZFYVE9 ZHX1 ZIM2 ZKSCAN2 ZKSCAN8 ZMAT1 ZNF12 ZNF169 ZNF174 ZNF200 ZNF280C ZNF283 ZNF287 ZNF346 ZNF366 ZNF496 ZNF532 ZNF541 ZNF583 ZNF597 ZNF629 ZNF652 ZNF691 ZNF804A ZNF827 ZNF852 ZNRD2 ZWINT
